Paper: PMC5948766
Source: Rummagene, which extracts columns of genes from supplementary tables. Genes are given as human symbols even where the study used another organism, and not in the table's order.

Column: 13287_2018_Article_886.nxml--Markers
Caption: then characterized in detail with a large panel of antibodies, as reported in Table **1**  Expression level of surface markers analyzed in adipose tissue-derived stem cells (ASC) present in the stromal vascular fraction (SVF) and in expanded ASCASC in SVFFreshCD34CD45CD31CD90CD73CD13CD105CD44CD29CD166CD10HLA I, ABCHLA II, DRCD106CD36CD146CD235CD144CD11bCD11cCD14
Genes (15): ALCAM, ANPEP, CD14, CD34, CD36, CD44, CDH5, ITGB1, MCAM, MME, NT5E, PECAM1, PTPRC, THY1, VCAM1
